Source: Rummagene, which extracts columns of genes from supplementary tables. Genes are given as human symbols even where the study used another organism, and not in the table's order.

Genes (8): GAPDH, IL1B, IL6, MMP1, MMP14, MMP2, TGFB1, VEGFA
Column: biomolecules-14-01493.nxml-Table_5-Target

Paper: PMC11673086
